Paper: PMC4501333
Gene lists read by software from the paper's tables and supplementary files (Rummagene). Names were converted to human gene symbols, whatever the organism studied; row order is not kept.

Column: elife06821s002.xlsx-mRNA_qPCR_primers-Unnamed_0
Caption: chr9:119212591-119213520; HSD11b1, chr1:209893618-209894063; PPARγ2, chr3:12391004-12392991. Oligos for subcloning candidate enhancers are listed in the **Supplementary file 2**  Oligonucleotides Used in the Study. Spreadsheets list PCR primers used to subclone candidate enhancers for luciferase assays, to examine first-strand cDNA for mRNA expression, and to interrogate ChIP DNA for TF occupancy.DOI: http://dx.doi.org/10.7554/eLife.06821.017
Genes (26): ACACB, ADIPOQ, AKR1C1, AOC3, ASNS, ATF4, CEBPA, CIDEC, COX6C, FABP4, FKBP5, GPD1, LPL, LRRC40, MTHFD2, PDK4, PHGDH, PLIN2, PPARG, PPIE, RAD17, RPLP0, SLC7A5, TFCP2, TRIB3, ZBTB16

Column: elife06821s002.xlsx-ChIP_qPCR_primers-Unnamed_0
Genes (13): APOL6, ASNS, ASTN2, CHAC1, DDIT4, HSD11B1, INS, MTHFD2, PHGDH, PSAT1, SLC7A5, TRIB3, WARS1

Column: elife06821s001.xlsx-by_enhancer-Unnamed_1; elife06821s001.xlsx-by_Gene-Gene_Lists_Associated_with_Gene_Ontology_Analysis_Related_to_Figure_1
Caption: uncommitted, HD-primed, and DMI-induced RNAPII clusters mapped to distinct gene ontologies (GOs) (Figure 1B, **Supplementary file 1**)  Gene Lists Associated with Gene Ontology Analysis, Related to Figure 1. RNAPII regions were mapped to nearby genes using GREAT (McLean et al., 2010). RNAPII occupancy was scored for each gene as a function of cell density and DMI treatment and genes showing correlated changes between an RNAPII peak and the entire gene locus were submitted to DAVID (Dennis et al., 2003) for Gene Ontology (GO) analysis (Panther and KEGG Pathways). Spreadsheets list RNAPII differential regions mapped to genes (‘by Enhancer’), with distance to the transcription start site (TSS), and accompanying GO Terms and RNAPII cluster designation (see Figure 1A), as well as contain summary lists of all differential regions associated with each gene (‘by Gene’), and all genes associated with each GO Term (‘by GO Term’).DOI: http://dx.doi.org/10.7554/eLife.06821.016
Genes (1562): ABCA1, ABCC2, ABCC3, ABCC6, ABHD2, ABI3BP, ABL1, ABL2, ABR, ABTB3, ACACB, ACAN, ACAP3, ACKR3, ACOT12, ACP4, ACSL1, ACSL3, ACSL6, ACTA2, ACTC1, ACTG1, ACTN4, ACTR1B, ADAM12, ADAM19, ADAMTS1, ADAMTS10, ADAMTS12, ADAMTS15, ADAMTS2, ADAMTS5, ADAMTS6, ADAMTS9, ADAMTSL1, ADAMTSL5, ADARB1, ADCY4, ADCY7, ADM, ADM2, ADPRS, ADRA1D, AEBP1, AFAP1, AGFG2, AGRN, AHNAK, AHNAK2, AHR, AJUBA, AKAP12, AKNA, AKR1B1, AKR1B15, AKR1C2, AKR1C3, AKT3, ALDH1A3, ALDH1L2, ALDH3A2, ALDH3B1, ALOX15B, AMIGO2, ANGPT1, ANGPTL2, ANGPTL4, ANKH, ANKRD1, ANKRD11, ANLN, ANP32B, ANPEP, ANTXR1, ANXA1, ANXA11, ANXA2, ANXA6, AOC2, AOPEP, AOX1, AP2M1, AP3D1, AP3M2, AP5Z1, APCDD1, APCDD1L, APEX2, APOL2, APOL3, APOL6, APOLD1, ARHGAP17, ARHGAP22, ARHGAP23, ARHGAP24, ARHGAP6, ARHGEF10, ARHGEF10L, ARHGEF16, ARHGEF17, ARHGEF19, ARHGEF2, ARID1A, ARID5B, ARL4C, ARL6IP1, ARMC9, ARMCX2, ARNT2, ARPC5, ARSJ, ARVCF, ASAP2, ASB13, ASNS, ASPNAT, ASXL1, ATOH8, ATOSB, ATP10A, ATP13A2, ATP13A3, ATP1B3, ATP2B3, ATP2B4, ATP6V0E2, ATP8B1, ATP8B2, ATP8B4, ATXN1, AURKA, AXIN2, B3GALT2, B4GALT2, B4GALT5, BACH1, BAIAP2, BAZ2A, BCAP29, BCAR1, BCAR3, BCAT1, BCL2L11, BCL3, BCL6, BDKRB1, BDNF, BEST1, BGN, BHLHE40, BICC1, BIRC2, BLCAP, BLID, BLOC1S2, BLTP2, BLTP3A, BLVRB, BMP1, BMPER, BNC1, BNIP3L, BPGM, BRCA1, BRD8, BRD9, BRF2, BRI3, BRIP1, BRSK2, BST1, BTG1, BTG2, BUB1, BUB3, C11orf24, C1QTNF1, C1QTNF5, C1R, C1S, C3orf52, C9, CACNA1G, CALD1, CALM2, CALM3, CAMK2A, CAMK2G, CAMKK1, CAP2, CAPG, CAPN12, CAPN15, CAPN2, CAPRIN2, CARS1, CAV1, CAV2, CAV3, CAVIN1, CAVIN3, CBLB, CBS, CBX5, CCBE1, CCDC107, CCDC80, CCL2, CCN1, CCN2, CCN4, CCN5, CCN6, CCNA2, CCNB1, CCND1, CCNE2, CCNH, CCPG1, CCR7, CD276, CD44, CD59, CD9, CDC20, CDC25A, CDC42, CDC45, CDCA2, CDCA8, CDH11, CDH13, CDH2, CDIPT, CDK1, CDK15, CDK2, CDK6, CDKN2B, CDKN2C, CDKN3, CDO1, CEBPA, CEBPD, CELSR3, CEMIP, CENPE, CENPF, CENPH, CENPI, CENPN, CENPT, CENPU, CEP170, CEP170B, CEP57, CEP95, CERCAM, CFAP45, CFAP69, CFD, CFL2, CFLAR, CHAC1, CHI3L2, CHID1, CHMP6, CHRDL1, CHRNA2, CHRNG, CHST6, CHST7, CIC, CIDEC, CIT, CKAP2L, CKAP4, CKAP5, CKS2, CLDN14, CLDN4, CLIC3, CLIP1, CLMN, CLMP, CLN8, CLTA, CLTC, CLTCL1, CMKLR1, CMKLR2, CMTM4, CMTM8, CNST, COL11A1, COL14A1, COL15A1, COL16A1, COL1A2, COL3A1, COL5A1, COL6A3, COL8A1, COL8A2, COLGALT2, COMP, COPRS, COPS8, COQ10A, CORO1C, CORO6, CPA4, CPEB1, CPEB2, CPED1, CPNE7, CPZ, CRABP2, CRAT, CREB3L1, CRELD1, CRHR2, CRIM1, CRIP1, CRISPLD2, CRYAB, CRYM, CSF1, CSF1R, CSK, CSPG4, CSRNP1, CSRP1, CTBS, CTHRC1, CTIF, CTNNAL1, CTNNB1, CTPS1, CTSD, CTTN, CTTNBP2NL, CTU2, CUTA, CXCL1, CXCL12, CXCL16, CXCL3, CXCR5, CXXC5, CYB561, CYGB, CYP17A1, CYP1B1, CYTH3, DAAM2, DAB2IP, DACT1, DAGLA, DAP, DAPK3, DARS2, DBN1, DBNDD2, DCBLD2, DCK, DCLK2, DCN, DCTN1, DCUN1D3, DDAH1, DDAH2, DDIT3, DDIT4, DDIT4L, DDX41, DEK, DEPDC1, DEPDC7, DEPP1, DEPTOR, DGAT2, DGKI, DGKZ, DHCR24, DHRS1, DHRS3, DIP2C, DIRAS1, DKK1, DKK3, DLC1, DLD, DLG1, DLG3, DLG5, DLX5, DNAJC6, DNMBP, DNMT1, DNTTIP2, DOCK10, DOCK5, DOK1, DOK5, DOT1L, DPAGT1, DPF1, DPM2, DPP9, DPYSL3, DRAP1, DSE, DSP, DST, DSTN, DTL, DUSP1, DUSP2, DUSP3, DUSP4, DUSP6, DUSP7, DVL1, DYNC1H1, DYNLL2, DYRK2, DZIP1L, E2F7, EBF1, ECM1, ECM2, ECPAS, ECT2, EDN1, EFHD2, EFNA1, EGFR, EGR2, EHD1, EHD4, EID3, EIF4EBP1, ELAC2, ELF4, ELFN1, ELL2, ELN, ELOVL1, EME1, EMP3, ENAH, ENO3, EPG5, EPHA2, EPHB1, EPHX1, EPOR, EPRS1, ERBIN, ERCC6, ERFE, ESCO2, ESM1, ESPL1, ETFRF1, ETV4, ETV5, EVA1A, EVA1C, EXT1, EYA1, EYA2, EZR, F3, FADD, FADS1, FADS2, FADS3, FAM110A, FAM111A, FAM114A1, FAM180A, FAM20A, FANK1, FAP, FASN, FAT1, FBLIM1, FBLN1, FBXL14, FBXL18, FBXL5, FBXL6, FBXO32, FBXO5, FCRLB, FEM1B, FEN1, FERMT2, FEZ2, FGF1, FGF2, FGF5, FGF7, FHL1, FIBP, FILIP1L, FIZ1, FJX1, FKBP2, FKBP5, FLCN, FLG, FLII, FLNC, FLOT1, FMN2, FMNL3, FN1, FNDC1, FNDC3B, FOS, FOSL2, FOXO1, FOXO3, FOXP1, FOXS1, FPGS, FRMD6, FST, FTCDNL1, FTH1, FTSJ1, FUS, FXYD5, FYN, FZD1, FZD8, FZR1, GABARAPL1, GADD45B, GALE, GALNT10, GALNT15, GALNT5, GALNT6, GAS1, GAS2L3, GATA2, GATA6, GBA1, GBP3, GCLC, GCLM, GCNA, GDF15, GDNF, GFPT1, GFUS, GINS1, GIP, GJC1, GK5, GLCCI1, GLDC, GLI2, GLIPR1, GLIS3, GLRX, GLS, GLUL, GM2A, GNAI2, GNB1, GNG13, GOLGA2, GOLGA3, GORASP2, GOT1, GP5, GPC1, GPD1L, GPER1, GPNMB, GPR143, GPR162, GPR17, GPR176, GPR68, GPRC5A, GPT2, GPX3, GRB10, GREM2, GRIP2, GRK2, GSE1, GSN, GSR, GTF3A, GTPBP2, H1-1, H1-5, H2AC16, H2AC8, H2AZ2, H2BC11, H2BC14, H2BC17, H2BC3, H3C1, H3C10, H3C12, H3C2, H3C3, H3C4, H3C8, H4C1, H4C8, H6PD, HAPLN1, HAS1, HAS2, HAUS8, HCFC1, HDAC4, HELLS, HERC4, HERPUD1, HEY2, HIF1A, HIP1, HIPK2, HK2, HMCN1, HMGA1, HMGA2, HMGB2, HNRNPUL1, HP1BP3, HRH1, HS6ST1, HSD11B1, HSD3B7, HSP90AA1, HSPA5, HSPA8, HSPA9, HSPB2, HSPB8, HTR6, HTRA4, ID4, IER3, IFI16, IFIT1, IFIT3, IFNGR1, IGF2, IGFBP2, IGFBP3, IGFBP4, IGFBP5, IGFBP6, IGFBP7, IKBKB, IL11, IL16, IL17RC, IL18R1, IL1R1, IL1R2, IL21R, IL22RA2, IL36R, IL4I1, IL6, IL6ST, ILF3, IMPA2, INCENP, INF2, INHBA, INO80, INPP5A, INSIG1, IPO5, IPO7, IQGAP1, IRF1, IRS1, IRS2, ISG20, ISLR, ITGA10, ITGA11, ITGA2, ITGA3, ITGB1, ITGB1BP1, ITGB3, ITPKC, ITPR3, IVNS1ABP, JAG1, JAK2, JDP2, JPT1, JUN, KANK1, KATNB1, KAZALD1, KAZN, KCNA7, KCNE4, KCNG1, KCNH1, KCNK2, KCNK7, KCNMA1, KCNN4, KCTD12, KCTD15, KCTD4, KIAA0513, KIF11, KIF18A, KIF18B, KIF2C, KIF7, KIFC3, KLC3, KLF10, KLF15, KLF16, KLF2, KLF4, KLF6, KLF9, KLHL25, KLRD1, KMT5B, KNL1, KNSTRN, KRR1, KRT18, KRT7, KRT8, KRT80, KY, L3MBTL2, LACTB, LAMA2, LAMB1, LAMB3, LARP6, LATS2, LCNL1, LEP, LEPROT, LGR4, LHFPL2, LIF, LIFR, LIG1, LIMA1, LIMD1, LIMK1, LIN7B, LINGO3, LMCD1, LMF2, LMNA, LMNB1, LMO7, LOX, LOXL1, LOXL2, LOXL3, LOXL4, LPAR1, LPAR6, LPCAT4, LPXN, LRFN4, LRIG3, LRP12, LRP2BP, LRP4, LRRC17, LRRC32, LSAMP, LSM5, LTB4R, LTBP2, LZTS2, MACF1, MAD1L1, MAF, MAFF, MAFK, MALL, MAN1A1, MAP1B, MAP1S, MAP2K3, MAP2K6, MAP3K14, MAP3K5, MAP4, MAP7, MAPK11, MAPKAPK2, MARCKS, MBNL1, MBOAT2, MBOAT7, MBP, MCAM, MCFD2, MCM10, MCM3, MCM4, MDM2, ME3, MEAK7, MED15, MED24, MED9, MEGF6, MEIS1, MESD, MEST, MET, METRNL, MEX3C, MFAP2, MFAP5, MFSD2A, MGLL, MGST1, MICAL2, MICAL3, MICB, MIER2, MKI67, MLPH, MMD, MME, MMP2, MMP28, MN1, MOCS1, MOK, MORC4, MPP3, MPRIP, MRAP, MRC2, MRGPRF, MRPL18, MRPL44, MRPL57, MRPS6, MSC, MSRB3, MT1E, MT1M, MT1X, MT2A, MTHFD1L, MTHFD2, MXD3, MYBL1, MYBPHL, MYC, MYDGF, MYL12B, MYLIP, MYLK, MYO10, MYO19, MYO1B, MYO1C, MYO9B, MYOF, NAA40, NAMPT, NAV1, NAV2, NAV3, NCAPD2, NCAPG, NCAPG2, NCEH1, NCOA7, NDRG1, NDUFS8, NEK10, NEK2, NEK7, NELFA, NELFCD, NEURL1B, NF2, NFATC4, NFIL3, NFKBIA, NGF, NIBAN1, NID1, NIPSNAP3B, NKD2, NKRF, NLGN4Y, NLRP1, NLRP10, NMI, NMNAT2, NNMT, NOG, NOL12, NOTCH1, NOTCH3, NPAS2, NPC1, NPFF, NPR3, NR1D1, NR3C1, NR4A1, NRCAM, NRDE2, NREP, NRG1, NRIP1, NRM, NRXN2, NSD2, NSMF, NSUN7, NT5E, NTM, NTN4, NUAK1, NUCKS1, NUDT16, NUDT6, NUPR1, ODC1, OLFM3, OLFML3, OPA3, OPN1SW, OPRM1, ORC6, OSBPL3, OSBPL5, OSMR, OSR1, OSR2, OSTC, OVGP1, P2RY6, P3H2, P4HTM, PACSIN3, PADI1, PAFAH1B3, PALM, PAPPA, PATL1, PBK, PC, PCDH1, PCDHGC5, PCID2, PCK2, PCLAF, PCNA, PDCD4, PDE1C, PDE4B, PDE4D, PDE7B, PDGFA, PDGFC, PDGFRA, PDIA5, PDK4, PDLIM1, PDLIM2, PDLIM5, PDLIM7, PDP1, PDXK, PDZD11, PDZD7, PDZRN3, PEA15, PEAK1, PEAR1, PER1, PER2, PER3, PEX5L, PGD, PGK1, PGM3, PHACTR2, PHC2, PHF19, PHF2, PHGDH, PHKA1, PHLDB2, PIEZO1, PIGB, PIK3R1, PIM1, PIP5KL1, PITPNC1, PITPNM3, PKD1, PKDCC, PKM, PKN1, PKP1, PKP3, PLAT, PLAU, PLCB4, PLCH2, PLEKHA2, PLEKHG4, PLEKHG5, PLEKHG6, PLEKHO1, PLIN1, PLIN2, PLIN3, PLIN4, PLK2, PLK3, PLOD2, PLPP3, PLS3, PLXNA1, PLXNA4, PLXND1, PNRC1, POC1A, PODXL, POLD2, POLDIP2, POLL, POLR2B, POPDC3, PORCN, POSTN, POU2F2, PPARG, PPARGC1A, PPFIBP1, PPIL2, PPM1F, PPM1G, PPP1CB, PPP1R12A, PPP1R13L, PPP1R14A, PPP1R14B, PPP1R18, PPP1R3C, PPP2R1B, PPP2R5C, PRDM1, PRDM16, PRDM8, PRIM1, PRKAR1A, PRKCA, PRKCH, PRKCSH, PRMT2, PRNP, PRPSAP1, PRSS12, PRSS23, PRUNE2, PRXL2B, PSAT1, PTGDR, PTGER1, PTGFR, PTGIS, PTHLH, PTPA, PTPDC1, PTPN14, PTPRC, PTPRF, PTPRG, PTPRJ, PTX3, PVR, PXDC1, PXN, PYCR1, PYGB, QSOX1, R3HCC1, RAB11FIP5, RAB20, RAB31, RAB40A, RABEP2, RABGEF1, RACGAP1, RAD51AP1, RAD54L, RAI14, RALA, RANGAP1, RAPGEF3, RASA1, RASD1, RASL10B, RASSF1, RASSF4, RASSF7, RBM43, RBMS1, RBPJ, RCE1, RCL1, RDH5, RECK, REEP4, RETREG1, REV3L, RFX8, RGMB, RGS19, RGS2, RGS3, RGS4, RHBDF2, RHOC, RHOQ, RIN1, RIN2, RIN3, RIPK4, RIPOR1, RIPOR2, RMDN2, RND3, RNF166, RNF167, RNF215, RNF26, RNF32, ROR1, ROR2, RORA, ROS1, RPL14, RPL21, RPL23, RPL28, RPS29, RPS6KA4, RRM1, RRM2, RTL1, RTN4RL1, RTN4RL2, RUNX1T1, RUSC2, RYBP, S100A10, S100A16, S100A2, S1PR1, S1PR3, SACS, SALL4, SAMD9, SAMHD1, SAMSN1, SAP25, SAP30, SARS2, SASH3, SAT1, SAV1, SCAMP1, SCARA5, SCD, SCFD2, SCG5, SCN8A, SCNN1A, SDC1, SDC2, SEC14L2, SEC16A, SEC24D, SEC61B, SELPLG, SEMA4A, SEMA7A, SERAC1, SERF2, SERINC2, SERPINA3, SERPINB2, SERPINE1, SERPINF1, SERPING1, SESN1, SESN2, SESN3, SF3A2, SFXN3, SGIP1, SH2B3, SH2D4A, SH3PXD2B, SH3RF1, SH3RF3, SHB, SHCBP1, SHISAL2A, SHKBP1, SHMT1, SHMT2, SIGIRR, SIGLEC11, SIGLEC15, SIK2, SIPA1L1, SIPA1L3, SIRPA, SIX1, SKA2, SLA, SLC12A6, SLC14A1, SLC16A6, SLC17A9, SLC19A2, SLC1A4, SLC1A5, SLC1A7, SLC20A1, SLC22A15, SLC22A2, SLC22A23, SLC25A18, SLC25A4, SLC26A9, SLC29A1, SLC2A1, SLC31A1, SLC38A1, SLC38A4, SLC38A5, SLC39A13, SLC44A1, SLC47A2, SLC4A11, SLC4A4, SLC4A5, SLC52A2, SLC5A10, SLC5A3, SLC6A6, SLC6A9, SLC7A1, SLC7A11, SLC7A5, SLC8A1, SLFNL1, SMAD3, SMAD6, SMAD7, SMAGP, SMARCD2, SMC2, SMC4, SMG9, SMIM29, SMIM3, SMOX, SMS, SMTN, SMURF2, SMYD2, SMYD4, SNAI2, SNCAIP, SNED1, SNX25, SOAT2, SOCS5, SOD2, SORBS2, SOX5, SP100, SPARC, SPC24, SPDYA, SPG7, SPHK1, SPIN1, SPOCD1, SPOCK1, SPOCK2, SPRY1, SPRY4, SPTAN1, SPTBN1, SQOR, SREK1, SRFBP1, SRGAP1, SRPX, SSBP2, SSC5D, SSH1, SSR3, SSX2IP, ST3GAL4, ST3GAL6, ST8SIA1, STARD8, STAT5A, STC2, STEAP1, STEAP1B, STEAP3, STING1, STK10, STK24, STK38L, STK40, STMN1, STN1, STOM, STOML1, STRA6, STX1A, STXBP5, SULF2, SUSD1, SUSD6, SYDE1, SYNE1, SYNJ2, SYNPO, SYT5, SYT7, TACC2, TACC3, TACR2, TAF9B, TANC2, TARS1, TBC1D10A, TBC1D16, TBC1D2, TBL1X, TBX15, TBX2, TCEA1, TCEA3, TCF19, TCF4, TCF7L1, TCTN2, TCTN3, TDP1, TEF, TENT4A, TES, TET3, TFDP1, TFEB, TFG, TG, TGFB1I1, TGFB3, TGFBR3, TGIF1, THADA, THBS2, THOC6, THRA, THSD1, TIMM8A, TIMP2, TIMP4, TIPARP, TJP2, TK1, TLE6, TM4SF1, TM6SF1, TMC7, TMED3, TMEM100, TMEM106C, TMEM119, TMEM135, TMEM143, TMEM150C, TMEM164, TMEM18, TMEM184A, TMEM200A, TMEM214, TMEM237, TMEM44, TMEM63A, TMEM64, TMEM92, TMEM94, TMT1A, TMTC1, TNC, TNFAIP2, TNFRSF19, TNFRSF21, TNFSF10, TNFSF9, TNK2, TNNT3, TNS1, TNS2, TNS3, TNS4, TOMM20, TOMM7, TOP2A, TPCN1, TPD52L2, TPM1, TPM3, TPP1, TPST1, TPST2, TRAF3IP2, TRAK1, TRAPPC3, TRIB3, TRIM59, TRIO, TRIOBP, TRNP1, TROAP, TRPC4, TRPV2, TSC22D1, TSC22D2, TSC22D3, TSHZ1, TSKU, TSPAN4, TSPYL4, TTC39C, TTC7A, TUBA1B, TUBB6, TUBE1, TUT4, TXNIP, TXNRD1, TYMS, UACA, UBASH3B, UBC, UBE2C, UBXN11, UGDH, UHRF1, UHRF2, ULK1, UNC5B, UPF3A, UQCC2, USP1, USP35, USP53, UTP25, VASP, VCAM1, VDR, VEGFA, VEGFC, VIM, VIT, VMO1, VSIR, WARS1, WASF3, WBP1L, WDFY2, WDR1, WDR62, WEE1, WNT5B, WNT7B, WSB2, WWTR1, XAF1, XBP1, XPOT, XYLT1, XYLT2, YAP1, YARS1, YBX1, YIPF5, YPEL2, YPEL4, YWHAH, YWHAQ, YWHAZ, ZBED11, ZBED3, ZBTB14, ZBTB16, ZBTB22, ZBTB38, ZC3H12D, ZCCHC24, ZDHHC9, ZEB1, ZFHX3, ZFHX4, ZFP36, ZFP36L1, ZFP36L2, ZFP69B, ZFP91, ZNF22, ZNF354C, ZNF365, ZNF395, ZNF469, ZNF474, ZNF503, ZNF598, ZNF697, ZNF774, ZSWIM4, ZWILCH, ZWINT

Column: elife06821s001.xlsx-by_enhancer-Unnamed_4
Genes (210): ABHD12, ACTN4, ADAM12, ADIRF, ADRA1D, AEBP1, AGFG2, AKAP13, ARHGEF16, ASAP2, ASAP3, ATP8B4, ATXN2, AXL, BAIAP2L1, BEST1, BGN, BLOC1S1, C1R, CALM2, CAPN12, CCNH, CDC20, CEP95, CKAP4, CLMP, COL11A1, COL1A1, COL8A2, CREB3L2, CRHR2, CRIP2, CSRP1, CTIF, CTPS1, CTSZ, CYP17A1, DAAM2, DAB2, DCBLD2, DDX47, DHRS12, DLD, DLGAP1, DNM1, DOK1, DOP1A, DPF1, ELFN1, ELL2, ELOVL1, ENG, EPG5, ERCC2, EXOSC9, FADS1, FAM20A, FANK1, FEM1B, FEZ2, FGF1, FGF2, FGF7, FMN2, FOXN4, FPR1, FTH1, FTSJ1, FYN, GABARAPL1, GALNT12, GCLM, GRAMD1B, GREM2, GRIP2, GSN, GTF2F2, GUCY2D, H1-1, H1-5, H2AC11, H2AC17, H2AC4, H2AC7, H3C1, H3C8, HAUS7, HEY2, HMGA1, HS3ST3A1, IER3, IFNGR1, IGFBP7, IL1R2, IL4R, ISLR, ITGA11, ITGB1BP1, ITPR3, KCNN4, KIAA1549L, KIRREL3, LAMB1, LARP6, LGALS1, LMNA, LMO3, LOXL2, LRP2BP, M1AP, MED9, MEGF6, MICAL2, MOCS1, MPP4, MYL12A, MYO7B, NAV1, NBL1, NELFA, NRP1, NSD2, NUDT6, NUTF2, OSMR, PC, PDE4B, PDZD7, PFN1, PGK1, PKM, PLB1, PLEKHA2, PNOC, POLD2, POLH, POLR2B, PPARG, PPP1CB, PPP1R14B, PPP2R1B, PRKAR1A, PRKCH, PTGDS, PTPN14, R3HCC1, RAB11FIP5, RASA1, RCE1, RHOBTB3, ROR2, SASH3, SCD5, SDF2L1, SERAC1, SFXN3, SIGLEC15, SIK2, SIPA1L3, SKA3, SLA, SLC12A7, SLC14A1, SLC52A2, SLC6A6, SLFNL1, SMAD7, SMOX, SMURF2, SMYD2, SNRNP70, SNX25, SORBS3, SORT1, SSH2, SSX2IP, ST3GAL6, STAC3, STOM, STRA6, SYN2, SYNJ2, SYTL3, TAGLN2, TANC2, TFEB, THRA, TLE2, TM4SF4, TMEM184A, TMEM44, TNFRSF11B, TNFRSF12A, TNFRSF1A, TNS3, TRAF3IP2, TRIP13, TTC21A, TTC7A, UGCG, UNG, UQCC2, VEPH1, WBP1L, WIPI1, ZBTB16, ZCCHC24, ZDHHC9, ZNF623, ZNF774
